Paper: PMC11218140
Source: Rummagene, which extracts columns of genes from supplementary tables. Genes are given as human symbols even where the study used another organism, and not in the table's order.

Column: 13148_2024_Article_1701.nxml-Table_2-Chemokines
Genes (7): CCL25, CCL11, CCL21, CXCL9, CCL18, CXCL10, CCL22

Column: 13148_2024_Article_1701.nxml-Table_2-Growth_factors
Genes (6): IGFBP4, WFIKKN2, FGF21, GHR, GDF15, HGF

Column: 13148_2024_Article_1701.nxml-Table_2-Cell_membrane_proteins_receptors
Genes (6): CD5L, CD6, CD209, PIGR, CD163, CD48

Column: 13148_2024_Article_1701.nxml-Table_2-Other_immune_response
Genes (7): CRP, S100A9, SELL, CRTAM, MMP9, SERPIND1, FAP

Column: 13148_2024_1701_MOESM1_ESM.docx-0-EpiScore
Genes (64): TNFRSF17, CCL11, ACVRL1, PIGR, FAP, MMP12, IL6, MSTN, CD5L, MRC2, HGFAC, NCAM1, VEGFA, HGF, CSF3, CXCL9, ESM1, SMPD1, NMNAT1, SELE, ASAH2, SERPIND1, S100A9, CD6, NOTCH1, CCL18, CXCL10, CD48, LY9, GDF15, CD209, GHR, LGALS3BP, IGFBP4, IGFBP1, BMP1, S100A12, WFIKKN2, CCL22, CRP, CCL25, SELL, NTRK3, CD163, SLITRK5, FCGR3A, SHBG, ENPP7, VCAM1, CHIT1, ICAM5, RARRES2, FCER2, CXCL11, CRTAM, MMP9, IL19, SERPINA3, FGF21, CCL17, TNFRSF1B, MIA, MMP1, CCL21

Column: 13148_2024_1701_MOESM1_ESM.docx-4-EpiScore
Genes (33): CXCL10, FGF21, CRTAM, MMP9, CD163, SLITRK5, VEGFA, NCAM1, CRP, CCL22, PIGR, CD6, WFIKKN2, CD5L, IGFBP4, VCAM1, HGF, CCL11, ACVRL1, SERPIND1, GDF15, CCL25, FCGR3B, CCL18, CXCL9, S100A9, CD48, SELL, ICAM5, FAP, CD209, CCL21, GHR

Column: 13148_2024_1701_MOESM2_ESM.xlsx-Sheet1-EpiScore
Genes (63): WFIKKN2, ASAH2, SERPINA3, CHIT1, IGFBP4, MRC2, MMP12, SELL, ESM1, IGFBP1, CCL22, IL6, IL19, SELE, GDF15, MMP1, S100A12, NCAM1, CD209, LY9, FCGR3B, NTRK3, ENPP7, ACVRL1, HGFAC, GHR, CCL25, CD163, VCAM1, ICAM5, NOTCH1, VEGFA, RARRES2, CSF3, FCER2, S100A9, CD5L, PIGR, TNFRSF1B, CCL11, CXCL11, CXCL9, CD48, CD6, CCL18, BMP1, MMP9, FAP, MSTN, SERPIND1, TNFRSF17, LGALS3BP, NMNAT1, CRTAM, MIA, CCL21, HGF, SHBG, CCL17, FGF21, SLITRK5, CXCL10, SMPD1
